Source: Rummagene, which extracts columns of genes from supplementary tables. Genes are given as human symbols even where the study used another organism, and not in the table's order.

Genes (594): ABCB10 ABHD2 ABTB1 ACAD11 ACOT7 ACTB ADAM19 ADAMTS9 ADAR AFG2B AGPAT1 AIF1L AIM2 AKAP13 AKR1B10 AKR1C3 AKR7A3 ALDH4A1 ALDOC ALK ALYREF ANAPC13 ANG ANKRA2 ANKRD28 ANKRD37 ANO1 ANTXR1 ANXA5 AOX1 APH1B API5 APOBEC3B APOD ARAP3 ARHGDIB ARHGEF3 ARL14 ARL4A ARL6IP1 ASCC2 ASF1B ATG16L1 ATP23 ATP5MK AURKA AURKB AVL9 BBS2 BCL2L1 BCL6 BFAR BIRC3 BIRC5 BMI1 BMP2 BNIP3L BRSK1 BUB3 C4BPA CADM4 CALM1 CAPS CARHSP1 CASP4 CAV1 CBL CCL20 CCL5 CCNA2 CCNB1 CCNF CD163L1 CD44 CD68 CD9 CD96 CDC20 CDC25A CDC42SE2 CDCA3 CDCA5 CDCA8 CDKN3 CEACAM1 CENPA CENPF CGGBP1 CHST14 CILK1 CLDN12 CLEC11A CLPTM1 CLTA CMAS CMTM7 CNIH2 CNN3 CNOT6 CNRIP1 COASY COL1A2 COL22A1 COL4A5 CORO1C CPA4 CPNE3 CPNE8 CRELD2 CRK CRKL CS CSF2RA CSNK1D CST1 CTDSPL CTDSPL2 CTHRC1 CTNNAL1 CTSL CUX1 CXCL1 CXCL10 CXCL2 CXCL8 CYB5R2 CYP4B1 DBNL DCN DCTD DDA1 DDX47 DENND5B DEPDC7 DHRS2 DIABLO DIAPH3 DIP2A DKK1 DLGAP5 DMRT2 DNM1L DPH3 DPP7 DPYD DUSP5 E2F6 EBF3 EBPL EDNRB EFEMP1 EFNB2 EFR3A EGR2 EHD4 EI24 EIF3E EIF4G1 ELOB ERCC1 ERI1 ERMP1 ERRFI1 ETS1 EXOSC8 EXTL3 F2R FABP5 FAM3C FAM78B FAM89B FBXO5 FBXO8 FCRLA FGF13 FGFR3 FNDC3A FOSB FOXD1 FSTL3 FZD8 GABARAPL1 GADD45A GAGE12D GAGE5 GET1 GLB1 GLIPR1 GLS GLUD1 GMFB GNA13 GOLGB1 GPX7 GRB14 GRINA GRK5 GRN GSK3B GTF2F2 GTPBP8 H1-0 H2BC12 H2BC5 H3-3B HAPLN1 HBP1 HHEX HIPK2 HLA-A HLA-DQA1 HLA-DRB3 HLA-DRB4 HMGB1 HMGB2 HMGN2 HMMR HNRNPH3 HNRNPUL2 HOXC8 HPCAL1 HSPB8 HTATIP2 ID1 ID2 IDH2 IDI1 IDS IFI27L2 IFI44 IFIT1 IFIT2 IFIT3 IFITM2 IFITM3 IFNGR2 IGFBP3 IKBIP IL13RA2 IL1A IL1B IL1RAPL1 IL24 IL27RA IL37 IL6 IP6K1 IRF1 ISG15 ISG20 ISY1 ITGA1 JPT1 KCNMA1 KDM5B KIAA0319L KIAA2013 KIF11 KIF14 KIF20A KIF22 KIFC1 KLK6 KPNA3 KPNA6 KYNU LAMA4 LAMB2 LAMB3 LASP1 LCN2 LCP1 LEF1 LETMD1 LGALS3 LHX2 LIF LIMCH1 LIX1L LLGL1 LMNB1 LMNB2 LPAR1 LPL LPXN LRRC49 LY6E LY96 LYPD6B LYRM7 MAD2L1 MAFB MANSC1 MAP1LC3B MAP2K3 MAP3K11 MATN2 MBTPS1 MCM10 MCM2 MCM4 MCM5 MED10 METTL17 MGAT2 MGP MIX23 MLKL MMD MMP1 MNS1 MOAP1 MPRIP MRGPRX4 MRPL38 MRPS25 MSI2 MSRB2 MTCP1 MTDH MTHFD1L MTMR11 MYO5A MZF1 NAA15 NAGPA NAP1L1 NCAPD2 NCBP2 NDRG3 NECAB1 NECAP2 NEK6 NFATC2IP NFKBIA NFKBIZ NKIRAS2 NOX4 NT5DC2 NT5E NTSR1 NUMB NUP160 NUSAP1 OASL OAZ2 OCA2 OIP5 OLFML3 P3H4 P4HA2 PABIR2 PABPC1L PANK1 PARP1 PARP4 PCGF2 PCLAF PCOLCE PDE5A PDLIM7 PDPR PFKFB4 PHF21A PHLDA2 PHLDB2 PI15 PI3 PIMREG PKM PKMYT1 PLA2G7 PLAAT4 PLAUR PLEK2 PLTP POGLUT3 POLD1 POLR1D POM121C POTEF PPM1E PPME1 PPP1CA PPP1R21 PPP2R3C PPP4R1 PRC1 PRR4 PSMA2 PSME3 PSRC1 PTPRF PTTG1IP PURA PXYLP1 QDPR RAB13 RAB2A RAB38 RAB8B RAD23B RAD51AP1 RAP2C RAVER1 RBCK1 RBL2 RBMS1 RCN1 RFC2 RFC4 RGMB RGS17 RGS2 RHOU RIOK3 RMDN3 RNASEH1 RNASEH2A RNF128 RNF144A RNF175 RO60 RPL13A RPS29 RPS6KB1 RPS6KC1 RPSA RRAS RRM2 RSRC1 RTCA RTN4 S100A1 S100A13 SAC3D1 SAE1 SCARB1 SCG5 SDC1 SEH1L SERPINB2 SERPINB7 SERPINB8 SERPIND1 SERTAD1 SF3B2 SFXN4 SH2B3 SH3KBP1 SH3PXD2A SHISA2 SHISA5 SIGMAR1 SIVA1 SKA2 SKAP2 SKP2 SLAMF9 SLC11A2 SLC12A2 SLC16A6 SLC24A3 SLC25A24 SLC35B4 SLC4A7 SLC7A11 SLC7A5 SMAGP SMARCC1 SMARCD1 SMG7 SMPDL3A SNRPD1 SNTB1 SNU13 SOCS2 SOD2 SORCS1 SP110 SPANXA1 SPANXA2 SPANXB1 SPANXD SPRY4 SPRYD3 SPSB3 SREBF1 SRPRA SRPX2 SRSF3 SS18 SSBP2 SSRP1 SSX1 SSX2 SSX4B ST8SIA5 STARD7 STC1 SUB1 SUMF1 SURF4 TAC1 TACC3 TAFA2 TANK TAPBPL TBC1D9B TBPL1 TBX3 TBXAS1 TCF3 TCN1 TECR TELO2 TFPI TGM2 THBS1 TINF2 TIPARP TIPRL TK1 TM7SF3 TMBIM6 TMED9 TMEM109 TMEM117 TMEM132A TMEM205 TMEM45A TMEM59L TMTC3 TMX3 TNC TNFRSF11B TNFRSF19 TNPO1 TOMM22 TOMM34 TOP2A TPX2 TRAF1 TRAM2 TREM1 TRIB1 TRIM24 TRIM28 TRIM51 TRIP13 TRIP6 TRNT1 TROAP TSPY2 TTL TUBA1A TUBA1C TUBB2B TUBB4B TWF1 TYMS UBE2E2 UBE2F UBE2V2 UBFD1 UBL3 UGT2B7 UHRF1 ULK1 USP14 USP39 VAMP4 VAMP8 VEGFA VGF VIPR1 WARS1 WDR41 WEE1 WFDC3 WIPI1 WTAP XAGE1B XBP1 XPO5 ZC3HAV1 ZDHHC4 ZDHHC6 ZFP36L1 ZNF775 ZNF791 ZP1 ZSWIM4 ZYX
Column: 41598_2017_11366_MOESM2_ESM.xls-HT144_shMITF_UP_AND_DOWN-ILMN_Gene
Caption: MITF and BRN2 transcriptional control were differentially expressed in individual cell lines (Supplementary Tables **S1**)  Supplementary Table S1

Genes (1362): ABCA1 ABCA6 ABCB4 ABCC2 ABCC3 ABCC4 ABCC5 ABHD2 ACAT2 ACOT7 ACSL1 ADAM10 ADAM12 ADAM15 ADAM23 ADAR ADGRF5 ADGRG1 ADGRL4 ADH5 AGAP1 AGAP3 AHCTF1 AHNAK AHNAK2 AIF1L AIM2 AKIRIN1 AKR1B1 ALCAM ALDH3A2 ALDH4A1 ALDOC ALK ALYREF AMD1 ANAPC13 ANGEL2 ANGPTL4 ANKHD1 ANKRA2 ANKRD11 ANKRD33 ANKRD37 ANKS6 ANLN ANTXR1 ANTXR2 ANXA2 ANXA5 AP1S1 AP2B1 AP3D1 APAF1 APEH APH1B API5 APOBEC3G APOD ARFGEF2 ARHGAP20 ARHGEF3 ARIH2 ARK2N ARL1 ARL4A ARL6 ARMC1 ARNT2 ARPP19 ARRDC3 ARSK ARV1 ASB9 ASCC2 ASF1A ASS1 ATF2 ATG5 ATOSA ATOSB ATP10A ATP1A1 ATP2B4 ATP6AP1 ATP6V0A1 ATP6V0E2 ATP9A ATPSCKMT ATRN ATXN1 ATXN3 AUTS2 AVL9 AZIN1 B3GALNT2 B4GALNT1 B4GALT5 B4GALT6 BAG4 BATF3 BAZ2B BCL2L12 BCL6 BEND5 BHLHE22 BHLHE40 BMI1 BMP2 BNIP3 BPHL BPNT2 BRCA1 BRSK1 BRWD3 BTF3L4 BTG1 BTN2A1 BUB3 BZW1 C11orf58 C12orf76 C1GALT1 C1QTNF1 C1QTNF3 C21orf91 C3orf70 C5 C6orf62 C9orf40 CA12 CAB39 CACYBP CADM4 CALHM5 CALM1 CALU CAMK2D CANX CASP1 CASP2 CASP3 CAV1 CAV2 CAVIN2 CBX4 CCDC34 CCL2 CCL20 CCNB1 CCNG2 CCNY CCNYL1 CCP110 CCT5 CD163L1 CD164 CD276 CD34 CD44 CD47 CD55 CD68 CD83 CD96 CDC25A CDC25C CDC42 CDC42BPA CDC42EP2 CDCA2 CDK6 CDKN3 CELSR3 CENPA CENPI CENPU CENPW CEP44 CEP78 CERK CERS2 CFAP300 CFAP96 CFDP1 CGGBP1 CHLSN CHN1 CHST10 CHST12 CHST14 CIAO1 CIP2A CITED1 CKAP2 CKLF CKS2 CLCC1 CLCN3 CLCN7 CLDN12 CLDN23 CLDN3 CLIC4 CLIP1 CLTA CMAS CMC2 CMSS1 CNEP1R1 CNIH3 CNN2 CNRIP1 CNTFR COA5 COASY COG5 COL19A1 COL1A2 COL4A1 COL4A5 COL5A1 COL5A2 COL7A1 COL8A1 COLEC11 COMMD8 COPS2 CORO1C CORO2B COX15 COX17 COX4I1 COX7A2L COXFA4L3 CPNE3 CPOX CPSF3 CPSF4 CREBRF CREG1 CRELD2 CRIP1 CRISPLD2 CRKL CS CSF3R CSNK1A1 CSPG4 CSRP2 CSTF3 CTAG2 CTDSPL CTDSPL2 CTPS1 CTPS2 CTSA CTSL CTSO CTSV CTSZ CTXN1 CUBN CXADR CXCL16 CXorf38 CYB5A CYCS CYREN DACT3 DBNL DCAF6 DCAF8 DCP2 DCTD DCTN3 DCTPP1 DDA1 DDB1 DDHD2 DDIT4L DDRGK1 DDX39A DDX43 DDX46 DDX47 DENND1A DENND2C DENND4B DENND5B DEPDC1 DEPDC1B DEXI DGCR6 DGKD DGUOK DHCR7 DHFR2 DHRS3 DHRS4L2 DHX36 DIABLO DIAPH2 DIAPH3 DIPK2A DLC1 DLG3 DLG4 DLX5 DMAC1 DMRT2 DMTN DNAJB1 DNAJB4 DNAJC15 DNAJC17 DNAJC25-GNG10 DNAJC3 DNER DNM1L DOCK11 DOCK7 DOLPP1 DPP3 DPP7 DPYD DPYSL2 DPYSL4 DSCAM DSCC1 DUSP1 DUSP10 DUSP22 DUT DYNC1H1 DYNC2I1 EBP EBPL EDN1 EDNRB EEA1 EEF1A1 EEF2KMT EFCAB11 EFEMP1 EFNA1 EFNB2 EGLN1 EGR1 EGR3 EHBP1 EI24 EIF2B1 EIF3F EIF4EBP2 ELMOD2 ELOVL4 EMC7 EMG1 EMX2 ENO2 ENO3 ENPP2 EOLA1 EOLA2 EPAS1 EPHX4 EPOP ERI1 ERLIN1 ERO1A ERRFI1 ESYT2 ETNK1 EXO1 EXOSC1 EXOSC9 EXTL2 EZH2 F2R FABP3 FAF1 FAHD2A FAM107A FAM174A FAM219B FAM3C FAM50B FAM91A1 FANCI FAR1 FARP1 FBLN1 FBN2 FCGR2A FEM1B FGFR1OP2 FH FHOD1 FIBP FKBP14 FKBP1A FKBPL FLOT1 FN1 FOXD1 FOXM1 FOXO4 FOXRED2 FRMD8 FRS3 FRZB FUBP3 FUCA1 FXYD3 FXYD5 FZD6 GABARAPL1 GADD45A GAK GAL3ST4 GALNT1 GALNT5 GAPDH GAS2L3 GCNT3 GDF15 GET1 GFPT1 GGACT GGPS1 GIPC3 GLG1 GLIPR1 GLMP GLRX2 GLS GLT8D1 GLTP GMFB GMNN GNA12 GNAQ GNE GNG10 GNG2 GNG5 GNPDA2 GOLGA7B GOLGA8B GOLGB1 GOLIM4 GOLM1 GON7 GPAM GPC1 GPC6 GPD1L GPD2 GPI GPM6B GPRC5C GPSM2 GPX7 GRB2 GRIK2 GRN GSAP GSDMD GSK3B GSTZ1 GTF2F2 GTPBP8 H1-0 H1-10 H2AZ1 H2BC5 H3-3A HACD3 HADH HAUS4 HAUS8 HBA2 HBB HBP1 HCFC1R1 HDAC9 HDDC3 HEATR5A HECTD1 HELLS HERC2 HERPUD2 HES1 HEY1 HIF1A HINT2 HINT3 HIPK3 HK2 HLA-A HM13 HMBS HMGB1 HMGB2 HMGCS1 HMGN2 HMMR HNRNPA0 HNRNPAB HNRNPC HNRNPH3 HNRNPUL2 HOXA10 HOXB2 HOXC8 HOXD1 HS2ST1 HS3ST3A1 HSD17B11 HSDL2 HSPA13 HSPA5 HSPE1 HTATIP2 HYLS1 HYOU1 IAH1 IARS2 ICAM1 ID3 IDH1 IDNK IDS IFI44 IFIH1 IFITM2 IFITM3 IFNGR2 IFT54 IGF2BP3 IGF2R IGFBP3 IGFBP5 IGFBP7 IL11RA IL13RA2 IL1RAP IL6 IMPA2 INA INPP4B INTS15 INTS4 IPO5 IQGAP1 IRAK2 IRF2BP2 IRF2BPL ISG15 ISY1 ITGA1 ITGA3 ITGAV ITGB5 ITGB8 ITPRIP ITPRIPL2 JAM2 JMJD1C JPT1 KANSL2 KATNBL1 KCNMA1 KCNN2 KCNN4 KCTD13 KCTD9 KDELR2 KDM2A KDM3B KDM5B KHDRBS3 KIAA0319L KIAA1671 KIAA2013 KIF11 KIF16B KIF18A KIF20B KIF23 KIF3A KIF5B KISS1R KLF11 KLF6 KLHL20 KLHL21 KLHL29 KLK11 KLK3 KMT5B KNSTRN KNTC1 KPNA2 KPNA5 KPNA6 KRT15 KTN1 L1CAM LAMA4 LAMA5 LAMB3 LAMTOR4 LARP4 LARP6 LARP7 LCP1 LDB2 LEPROT LEPROTL1 LETMD1 LFNG LGR6 LGTN LIF LMBRD1 LMNB1 LMTK2 LNPEP LONP1 LONRF3 LOX LPAR1 LPGAT1 LRP10 LRP11 LRR1 LRRC20 LRRFIP2 LSM10 LSM14A LTBP3 LTBR LYRM7 LYSMD2 MACIR MAD2L1 MAL MAN1A1 MAN1C1 MAN2A1 MANSC1 MAOA MAP1B MAP1LC3B MAP1S MAP2 MAP3K1 MAP3K11 MAP4K5 MAPK1 MAPKAPK3 MARCKSL1 MATN2 MBP MCOLN2 MCRS1 ME1 MED16 MED20 MED30 MEGF8 MET METTL17 MEX3C MFAP2 MFSD1 MFSD8 MGAT2 MGMT MIMS1 MIPOL1 MIS18BP1 MKLN1 MMD MMP1 MMP14 MMP16 MMP7 MND1 MNS1 MOAP1 MOB4 MOSMO MPRIP MPZ MPZL1 MRAP2 MRGPRX3 MRGPRX4 MRPL11 MRPL18 MRPL20 MRPL43 MRPL46 MRPL47 MRPL58 MRPS11 MRPS16 MRPS7 MRPS9 MSI2 MSRB3 MT1A MT1E MT1G MT2A MTCP1 MTDH MTFR2 MTG1 MTHFD2L MTMR11 MTURN MUC1 MVP MX2 MXRA7 MYBL1 MYH9 MYL5 MYO10 MYO5A MYO6 MYPN N4BP2L2 NACC2 NAGPA NAMPT NAP1L1 NBEA NBN NBPF10 NBPF8 NCAM1 NCAM2 NCAPD2 NCAPG NCK2 NCOA3 NCOA7 NCOR2 NDUFAF5 NDUFB6 NECAP2 NEDD4L NEFL NEIL3 NEK2 NEK6 NGDN NHLRC2 NHP2 NICN1 NIF3L1 NIN NIPA2 NIPSNAP3A NKIRAS2 NLE1 NLRP3 NMD3 NME7 NOL3 NOP56 NOTCH3 NOX4 NPAS2 NPC1 NPL NPTX2 NR1H3 NR2C2 NRCAM NRN1 NRP1 NSL1 NT5C3A NT5E NTHL1 NTSR1 NUDT6 NUF2 NUMB NUP160 NUP37 NUP43 NUP50 NUSAP1 OAF OBI1 ODC1 OGT OIP5 OLFML2A OLFML3 OPHN1 ORC6 OSBPL10 OSBPL3 OSBPL8 OSGEP OTOGL OXSR1 P3H2 P4HA1 P4HA2 P4HB PAFAH1B1 PAGR1 PAK2 PAM PANX1 PARD6G PARP1 PARP3 PAWR PBRM1 PC PCDH18 PCDH9 PCID2 PCLAF PCNA PCOLCE PCOLCE2 PDCD2L PDE7B PDHX PDK3 PDLIM7 PEDS1-UBE2V1 PEX13 PFKFB4 PFKP PFN2 PGAP6 PGK1 PGM3 PHB1 PHF19 PHF3 PHF5A PHGDH PHLDA1 PIAS2 PIGH PIK3C3 PIM2 PLA2G7 PLAAT4 PLAU PLEKHA5 PLEKHO2 PLK4 PLOD2 PLOD3 PLSCR1 PLSCR4 PLXNA3 PLXNB1 PLXNB2 PMP22 PNMA2 POLA1 POLR2A POP5 PPARG PPCS PPHLN1 PPIC PPM1M PPP1CC PPP1R16A PPP1R3C PPP2R5B PPP4R3B PPP6R1 PREPL PRIM1 PRIM2 PRKAA1 PRKACB PRKD1 PRPS1 PRPS2 PRR32 PRR4 PRRX1 PRRX2 PRSS3 PRXL2C PSMA1 PSMA2 PSMB3 PSMB9 PSMD12 PSRC1 PTGS2 PTPRA PTPRG PTPRJ PTPRK PTPRM PTPRR PTTG1 PTTG1IP PURB PXMP2 PXMP4 QDPR QPCT RAB11A RAB11FIP3 RAB11FIP5 RAB17 RAB22A RAB3C RAB4B RAB5A RAB5B RAB6A RAB8B RABL2B RABL3 RACGAP1 RAD21 RAD51AP1 RAD54L RADX RALA RALGAPB RALGDS RAN RANBP1 RAP1GAP RAP2C RAPGEF6 RARRES1 RASD2 RASSF1 RBBP9 RBL2 RBM12 RBM3 RBM47 RBMS1 RBMS2 RC3H2 RCN1 RECK REEP5 RELCH RFC2 RFC3 RFC4 RFC5 RFX3 RGL1 RGL2 RGS16 RGS17 RHBDD2 RHPN2 RIC8A RIMKLA RIOK3 RMI1 RNASEH1 RNF103 RNF125 RNF128 RNF217 RNF41 RNFT2 RO60 ROPN1 ROPN1B RORA RPA3 RPGR RPL13A RPL22 RPL23 RPL26L1 RPL34 RPL39L RPL7L1 RPP25L RPS23 RPS5 RPS6KA3 RPS6KB1 RPS7 RRAGD RRM2 RRM2B RSPH3 RTCA RTCB RTL8A RTN3 RTN4 RTN4IP1 RUNDC3B RUNX1 RUSC2 RUVBL1 S100A11 S100A9 SACK1D SAE1 SALL1 SAMD8 SAMD9 SAP30 SAPCD2 SARAF SCAF11 SCCPDH SCG5 SCUBE3 SCYL1 SCYL2 SDC1 SDF4 SDSL SEC14L1 SEC16A SEC23B SEC24D SEC63 SELENOI SEMA3B SENP5 SEPHS1 SERF2 SERGEF SERP1 SERPINB8 SERPIND1 SERTAD1 SESN3 SET SFT2D1 SFXN4 SGO1 SH2B3 SH3BGRL2 SH3GLB1 SH3KBP1 SHISA2 SHMT1 SHROOM2 SIVA1 SKA3 SKAP2 SKP2 SLAMF1 SLAMF9 SLC15A4 SLC16A3 SLC16A6 SLC20A1 SLC25A36 SLC25A45 SLC26A2 SLC2A14 SLC2A6 SLC30A1 SLC30A5 SLC31A1 SLC31A2 SLC35A3 SLC35A4 SLC35F1 SLC35F3 SLC37A4 SLC38A10 SLC39A10 SLC41A2 SLC44A2 SLC45A2 SLC5A6 SLC66A2 SLC9A1 SLCO2B1 SLFN11 SLK SLU7 SMAD3 SMAGP SMAP2 SMC4 SMIM8 SMPDL3A SNAPC1 SNRNP25 SNRNP40 SNRPB SNRPC SNRPD1 SNRPF SNRPN SNTB1 SNX13 SNX17 SNX4 SOD2 SORCS1 SP110 SPAG4 SPAG9 SPANXA1 SPANXA2 SPANXB1 SPCS3 SPEG SPNS1 SPON2 SPOUT1 SPP1 SPPL2A SPRR2E SPRR2F SPRY4 SPSB2 SQLE SRI SRPRA SRPRB SRPX2 SRRM2 SRSF3 SRSF6 SRSF7 SSBP2 SSRP1 SSUH2 ST3GAL5 ST6GAL1 ST6GALNAC2 ST8SIA5 STAG1 STAMBPL1 STAT2 STAU2 STC1 STK17B STK24 STMN1 STN1 STRN STT3B STX16 STX4 STXBP5 STXBP6 SUB1 SURF1 SUV39H1 SWAP70 SYPL1 SYS1 TAFA3 TAGLN3 TANC2 TANK TAOK2 TATDN3 TAX1BP1 TBC1D20 TBC1D8B TBCE TBPL1 TBX3 TBXAS1 TCEA2 TCEAL5 TCN1 TCP11 TDP1 TEAD4 TEDC2 TENT5C TERF2IP TFAM TFPI TFRC TGFA TGFBR2 TGM2 THEM6 TIAL1 TIAM1 TIMP2 TIPARP TIPRL TLCD3A TLE5 TM2D2 TM4SF19 TM7SF3 TMC6 TMED9 TMEM126A TMEM131 TMEM134 TMEM140 TMEM156 TMEM158 TMEM163 TMEM168 TMEM179B TMEM230 TMEM45A TMEM50B TMEM71 TMEM74B TMEM87B TMF1 TMOD2 TMPO TMSB15A TMX3 TNC TNFRSF10B TNFRSF11B TNPO1 TOMM22 TOR3A TOX2 TPD52L1 TPI1 TPMT TPST1 TRA2B TRAF1 TRAF3 TRAM2 TRAPPC1 TRAPPC6B TRIB1 TRIB3 TRIM5 TRIM6 TRIML2 TRIP11 TRIP12 TRIP6 TRMT5 TRPM4 TRPM8 TSLIG2 TSPAN13 TSPAN3 TSPAN5 TTC5 TTK TTL TTPAL TUBG1 TYMS UBA6 UBA7 UBASH3B UBE2C UBE2G1 UBE2H UBE2J1 UBE2L3 UBE2N UBE2Q2 UBE2T UBFD1 UBL3 UBQLN1 UBR1 UBR2 UBR3 UBR5 UBTD2 UFM1 UGT8 ULBP1 ULK1 UNC119 UNKL UPK1A UQCC2 UROS USP12 USP13 USP3 UVRAG VAMP1 VAMP4 VAMP8 VBP1 VCPKMT VEGFA VEZF1 VGF VMP1 VOPP1 VPS26C VPS37A VPS37D VPS41 VRK2 WDR41 WDR83OS WEE1 WFDC3 WFS1 WIPI1 WIPI2 WLS WRNIP1 WWP1 WWTR1 XAGE2 XBP1 XPO1 XPO5 XRCC6 YEATS2 YES1 YPEL2 ZBTB4 ZDHHC4 ZFAND6 ZFP36L1 ZNF143 ZNF217 ZNF22 ZNF277 ZNF280D ZNF362 ZNF395 ZNF470 ZNF490 ZNF512 ZNF521 ZNF654 ZNF706 ZNF789 ZNHIT3 ZP1 ZP3 ZWILCH
Column: 41598_2017_11366_MOESM2_ESM.xls-MM455_shMITF_UP_AND_DOWN-Symbol
Caption: MITF and BRN2 transcriptional control were differentially expressed in individual cell lines (Supplementary Tables **S1**)  Supplementary Table S1

Genes (1296): ABCA1 ABCA6 ABCB4 ABCC2 ABCC3 ABCC4 ABCC5 ABHD2 ACAT2 ACOT7 ACSL1 ADAM10 ADAM12 ADAM15 ADAM23 ADAR ADGRF5 ADGRG1 ADGRL4 ADH5 AGAP1 AGAP3 AHCTF1 AHNAK AHNAK2 AIF1L AIM2 AKIRIN1 AKR1B1 ALCAM ALDH3A2 ALDH4A1 ALDOC ALK ALYREF AMD1 ANAPC13 ANGEL2 ANGPTL4 ANKHD1 ANKRA2 ANKRD11 ANKRD33 ANKRD37 ANKS6 ANLN ANTXR1 ANTXR2 ANXA2 ANXA5 AP1S1 AP2B1 AP3D1 APAF1 APEH APH1B API5 APOBEC3G APOD ARFGEF2 ARHGAP20 ARHGEF3 ARIH2 ARL1 ARL4A ARL6 ARMC1 ARNT2 ARPP19 ARRDC3 ARSK ARV1 ASB9 ASCC2 ASF1A ASS1 ATF2 ATG5 ATOSA ATOSB ATP10A ATP1A1 ATP2B4 ATP6AP1 ATP6V0A1 ATP6V0E2 ATP9A ATPSCKMT ATRN ATXN1 ATXN3 AUTS2 AVL9 AZIN1 B3GALNT2 B4GALNT1 B4GALT5 B4GALT6 BAG4 BATF3 BAZ2B BCL2L12 BCL6 BEND5 BHLHE22 BHLHE40 BMI1 BMP2 BNIP3 BPHL BPNT2 BRCA1 BRSK1 BRWD3 BTF3L4 BTG1 BTN2A1 BUB3 BZW1 C1GALT1 C1QTNF1 C1QTNF3 C5 CA12 CAB39 CACYBP CADM4 CALHM5 CALM1 CALU CAMK2D CANX CASP1 CASP2 CASP3 CAV1 CAV2 CAVIN2 CBX4 CCDC34 CCL2 CCL20 CCNB1 CCNG2 CCNY CCNYL1 CCP110 CCT5 CD163L1 CD164 CD276 CD34 CD44 CD47 CD55 CD68 CD83 CD96 CDC25A CDC25C CDC42 CDC42BPA CDC42EP2 CDCA2 CDK6 CDKN3 CELSR3 CENPA CENPI CENPU CEP44 CEP78 CERK CERS2 CFDP1 CGGBP1 CHN1 CHST10 CHST12 CHST14 CIAO1 CIP2A CITED1 CKAP2 CKLF CKS2 CLCC1 CLCN3 CLCN7 CLDN12 CLDN23 CLDN3 CLIC4 CLIP1 CLTA CMAS CNEP1R1 CNIH3 CNN2 CNRIP1 CNTFR COASY COG5 COL19A1 COL1A2 COL4A1 COL4A5 COL5A1 COL5A2 COL7A1 COL8A1 COLEC11 COMMD8 COPS2 CORO1C CORO2B COX15 COX17 COX4I1 COX7A2L CPNE3 CPOX CPSF3 CPSF4 CREG1 CRELD2 CRIP1 CRISPLD2 CRKL CS CSF3R CSNK1A1 CSPG4 CSRP2 CSTF3 CTAG2 CTDSPL CTDSPL2 CTPS1 CTPS2 CTSA CTSL CTSO CTSV CTSZ CTXN1 CUBN CXADR CXCL16 CYB5A CYCS DACT3 DBNL DCAF6 DCAF8 DCP2 DCTD DCTN3 DCTPP1 DDA1 DDB1 DDHD2 DDIT4L DDRGK1 DDX39A DDX43 DDX46 DDX47 DENND1A DENND2C DENND4B DENND5B DEPDC1 DEPDC1B DEXI DGCR6 DGKD DGUOK DHCR7 DHFR2 DHRS3 DHRS4L2 DHX36 DIABLO DIAPH2 DIAPH3 DLC1 DLG3 DLG4 DLX5 DMRT2 DMTN DNAJB1 DNAJB4 DNAJC15 DNAJC17 DNAJC25-GNG10 DNAJC3 DNER DNM1L DOCK11 DOCK7 DOLPP1 DPP3 DPP7 DPYD DPYSL2 DPYSL4 DSCAM DSCC1 DUSP1 DUSP10 DUSP22 DUT DYNC1H1 DYNC2I1 EBP EBPL EDN1 EDNRB EEA1 EEF1A1 EEF2KMT EFEMP1 EFNA1 EFNB2 EGLN1 EGR1 EGR3 EHBP1 EI24 EIF2B1 EIF3F EIF4EBP2 ELMOD2 ELOVL4 EMG1 EMX2 ENO2 ENO3 ENPP2 EPAS1 EPHX4 ERI1 ERLIN1 ERO1A ERRFI1 ESYT2 ETNK1 EXO1 EXOSC1 EXOSC9 EXTL2 EZH2 F2R FABP3 FAF1 FAHD2A FAM107A FAM174A FAM3C FAM50B FAM91A1 FANCI FAR1 FARP1 FBLN1 FBN2 FCGR2A FEM1B FGFR1OP2 FH FHOD1 FIBP FKBP14 FKBP1A FKBPL FLOT1 FN1 FOXD1 FOXM1 FOXO4 FOXRED2 FRMD8 FRS3 FRZB FUBP3 FUCA1 FXYD3 FXYD5 FZD6 GABARAPL1 GADD45A GAK GAL3ST4 GALNT1 GALNT5 GAPDH GAS2L3 GCNT3 GDF15 GET1 GFPT1 GGACT GGPS1 GLG1 GLIPR1 GLRX2 GLS GLT8D1 GLTP GMFB GMNN GNA12 GNAQ GNE GNG10 GNG2 GNG5 GNPDA2 GOLGA7B GOLGA8B GOLGB1 GOLIM4 GOLM1 GPAM GPC1 GPC6 GPD1L GPD2 GPI GPM6B GPRC5C GPSM2 GPX7 GRB2 GRIK2 GRN GSAP GSDMD GSK3B GSTZ1 GTF2F2 GTPBP8 H1-0 H1-10 H2AZ1 H2BC5 H3-3A HACD3 HADH HAUS4 HAUS8 HBA2 HBB HBP1 HCFC1R1 HDAC9 HDDC3 HECTD1 HELLS HERC2 HERPUD2 HES1 HEY1 HIF1A HINT2 HINT3 HIPK3 HK2 HLA-A HM13 HMBS HMGB1 HMGB2 HMGCS1 HMGN2 HMMR HNRNPA0 HNRNPAB HNRNPC HNRNPH3 HNRNPUL2 HOXA10 HOXB2 HOXC8 HOXD1 HS2ST1 HS3ST3A1 HSD17B11 HSDL2 HSPA13 HSPA5 HSPE1 HTATIP2 HYLS1 HYOU1 IAH1 IARS2 ICAM1 ID3 IDH1 IDS IFI44 IFIH1 IFITM2 IFITM3 IFNGR2 IFT54 IGF2BP3 IGF2R IGFBP3 IGFBP5 IGFBP7 IL11RA IL13RA2 IL1RAP IL6 IMPA2 INA INPP4B INTS4 IPO5 IQGAP1 IRAK2 IRF2BP2 ISG15 ISY1 ITGA1 ITGA3 ITGAV ITGB5 ITGB8 ITPRIP ITPRIPL2 JAM2 JMJD1C JPT1 KCNMA1 KCNN2 KCNN4 KCTD13 KCTD9 KDELR2 KDM2A KDM3B KDM5B KHDRBS3 KIAA0319L KIAA1671 KIAA2013 KIF11 KIF16B KIF18A KIF20B KIF23 KIF3A KIF5B KISS1R KLF11 KLF6 KLHL20 KLHL21 KLHL29 KLK11 KLK3 KMT5B KNTC1 KPNA2 KPNA5 KPNA6 KRT15 KTN1 L1CAM LAMA4 LAMA5 LAMB3 LARP4 LARP6 LARP7 LCP1 LDB2 LEPROT LEPROTL1 LETMD1 LFNG LGR6 LGTN LIF LMBRD1 LMNB1 LMTK2 LNPEP LONP1 LONRF3 LOX LPAR1 LPGAT1 LRP10 LRP11 LRR1 LRRC20 LRRFIP2 LSM10 LSM14A LTBP3 LTBR LYRM7 LYSMD2 MAD2L1 MAL MAN1A1 MAN1C1 MAN2A1 MANSC1 MAOA MAP1B MAP1LC3B MAP1S MAP2 MAP3K1 MAP3K11 MAP4K5 MAPK1 MAPKAPK3 MARCKSL1 MATN2 MBP MCOLN2 MCRS1 ME1 MED16 MED20 MED30 MEGF8 MET METTL17 MEX3C MFAP2 MFSD1 MFSD8 MGAT2 MGMT MIPOL1 MKLN1 MMD MMP1 MMP14 MMP16 MMP7 MND1 MNS1 MOAP1 MOB4 MPRIP MPZ MPZL1 MRGPRX3 MRGPRX4 MRPL11 MRPL18 MRPL20 MRPL43 MRPL46 MRPL47 MRPL58 MRPS11 MRPS16 MRPS7 MRPS9 MSI2 MSRB3 MT1A MT1E MT1G MT2A MTCP1 MTDH MTFR2 MTG1 MTHFD2L MTMR11 MUC1 MVP MX2 MXRA7 MYBL1 MYH9 MYL5 MYO10 MYO5A MYO6 MYPN N4BP2L2 NACC2 NAGPA NAMPT NAP1L1 NBEA NBN NBPF10 NBPF8 NCAM1 NCAM2 NCAPD2 NCAPG NCK2 NCOA3 NCOA7 NCOR2 NDUFB6 NECAP2 NEDD4L NEFL NEIL3 NEK2 NEK6 NGDN NHLRC2 NHP2 NICN1 NIF3L1 NIN NIPA2 NIPSNAP3A NKIRAS2 NLE1 NLRP3 NMD3 NME7 NOL3 NOP56 NOTCH3 NOX4 NPAS2 NPC1 NPL NPTX2 NR1H3 NR2C2 NRCAM NRN1 NRP1 NSL1 NT5C3A NT5E NTHL1 NTSR1 NUDT6 NUF2 NUMB NUP160 NUP37 NUP43 NUP50 NUSAP1 OAF ODC1 OGT OIP5 OLFML2A OLFML3 OPHN1 ORC6 OSBPL10 OSBPL3 OSBPL8 OSGEP OXSR1 P3H2 P4HA1 P4HA2 P4HB PAFAH1B1 PAK2 PAM PANX1 PARD6G PARP1 PARP3 PAWR PBRM1 PC PCDH18 PCDH9 PCID2 PCLAF PCNA PCOLCE PCOLCE2 PDCD2L PDE7B PDHX PDK3 PDLIM7 PEDS1-UBE2V1 PEX13 PFKFB4 PFKP PFN2 PGAP6 PGK1 PGM3 PHB1 PHF19 PHF3 PHF5A PHGDH PHLDA1 PIAS2 PIGH PIK3C3 PIM2 PLA2G7 PLAAT4 PLAU PLEKHA5 PLEKHO2 PLK4 PLOD2 PLOD3 PLSCR1 PLSCR4 PLXNA3 PLXNB1 PLXNB2 PMP22 PNMA2 POLA1 POLR2A POP5 PPARG PPCS PPHLN1 PPIC PPM1M PPP1CC PPP1R16A PPP1R3C PPP2R5B PPP4R3B PPP6R1 PREPL PRIM1 PRIM2 PRKAA1 PRKACB PRKD1 PRPS1 PRPS2 PRR4 PRRX1 PRRX2 PRSS3 PSMA1 PSMA2 PSMB3 PSMB9 PSMD12 PSRC1 PTGS2 PTPRA PTPRG PTPRJ PTPRK PTPRM PTPRR PTTG1 PTTG1IP PURB PXMP2 PXMP4 QDPR QPCT RAB11A RAB11FIP3 RAB11FIP5 RAB17 RAB22A RAB3C RAB4B RAB5A RAB5B RAB6A RAB8B RABL2B RABL3 RACGAP1 RAD21 RAD51AP1 RAD54L RALA RALGAPB RALGDS RAN RANBP1 RAP1GAP RAP2C RAPGEF6 RARRES1 RASD2 RASSF1 RBBP9 RBL2 RBM12 RBM3 RBM47 RBMS1 RBMS2 RC3H2 RCN1 RECK REEP5 RELCH RFC2 RFC3 RFC4 RFC5 RFX3 RGL1 RGL2 RGS16 RGS17 RHBDD2 RHPN2 RIC8A RIMKLA RIOK3 RMI1 RNASEH1 RNF103 RNF125 RNF128 RNF217 RNF41 RNFT2 RO60 ROPN1 ROPN1B RORA RPA3 RPGR RPL13A RPL22 RPL23 RPL26L1 RPL34 RPL39L RPL7L1 RPS23 RPS5 RPS6KA3 RPS6KB1 RPS7 RRAGD RRM2 RRM2B RSPH3 RTCA RTL8A RTN3 RTN4 RTN4IP1 RUNDC3B RUNX1 RUSC2 RUVBL1 S100A11 S100A9 SACK1D SAE1 SALL1 SAMD8 SAMD9 SAP30 SARAF SCAF11 SCCPDH SCG5 SCUBE3 SCYL1 SCYL2 SDC1 SDF4 SDSL SEC14L1 SEC16A SEC23B SEC24D SEC63 SELENOI SEMA3B SENP5 SEPHS1 SERF2 SERGEF SERP1 SERPINB8 SERPIND1 SERTAD1 SESN3 SET SFT2D1 SFXN4 SGO1 SH2B3 SH3BGRL2 SH3GLB1 SH3KBP1 SHISA2 SHMT1 SHROOM2 SIVA1 SKAP2 SKP2 SLAMF1 SLAMF9 SLC15A4 SLC16A3 SLC16A6 SLC20A1 SLC25A36 SLC25A45 SLC26A2 SLC2A14 SLC2A6 SLC30A1 SLC30A5 SLC31A1 SLC31A2 SLC35A3 SLC35A4 SLC35F1 SLC35F3 SLC37A4 SLC38A10 SLC39A10 SLC41A2 SLC44A2 SLC45A2 SLC5A6 SLC66A2 SLC9A1 SLCO2B1 SLFN11 SLK SLU7 SMAD3 SMAGP SMAP2 SMC4 SMPDL3A SNAPC1 SNRNP25 SNRNP40 SNRPB SNRPC SNRPD1 SNRPF SNRPN SNTB1 SNX13 SNX17 SNX4 SOD2 SORCS1 SP110 SPAG4 SPAG9 SPANXA1 SPANXA2 SPANXB1 SPCS3 SPEG SPNS1 SPON2 SPP1 SPPL2A SPRR2E SPRR2F SPRY4 SPSB2 SQLE SRI SRPRA SRPRB SRPX2 SRRM2 SRSF3 SRSF6 SRSF7 SSBP2 SSRP1 ST3GAL5 ST6GAL1 ST6GALNAC2 ST8SIA5 STAG1 STAMBPL1 STAT2 STAU2 STC1 STK17B STK24 STMN1 STN1 STRN STT3B STX16 STX4 STXBP5 STXBP6 SUB1 SURF1 SUV39H1 SWAP70 SYPL1 SYS1 TAFA3 TAGLN3 TANC2 TANK TAOK2 TATDN3 TAX1BP1 TBC1D20 TBC1D8B TBCE TBPL1 TBX3 TBXAS1 TCEA2 TCEAL5 TCN1 TCP11 TDP1 TEAD4 TENT5C TERF2IP TFAM TFPI TFRC TGFA TGFBR2 TGM2 TIAL1 TIAM1 TIMP2 TIPARP TIPRL TLCD3A TLE5 TM2D2 TM4SF19 TM7SF3 TMC6 TMED9 TMEM126A TMEM131 TMEM134 TMEM140 TMEM156 TMEM158 TMEM163 TMEM168 TMEM179B TMEM45A TMEM50B TMEM71 TMEM87B TMF1 TMOD2 TMPO TMSB15A TMX3 TNC TNFRSF10B TNFRSF11B TNPO1 TOMM22 TOR3A TPD52L1 TPI1 TPMT TPST1 TRA2B TRAF1 TRAF3 TRAM2 TRAPPC1 TRAPPC6B TRIB1 TRIB3 TRIM5 TRIM6 TRIML2 TRIP11 TRIP12 TRIP6 TRMT5 TRPM4 TRPM8 TSPAN13 TSPAN3 TSPAN5 TTC5 TTK TTL TTPAL TUBG1 TYMS UBA6 UBA7 UBASH3B UBE2C UBE2G1 UBE2H UBE2J1 UBE2L3 UBE2N UBE2Q2 UBE2T UBFD1 UBL3 UBQLN1 UBR1 UBR2 UBR3 UBR5 UBTD2 UFM1 UGT8 ULBP1 ULK1 UNC119 UNKL UPK1A UROS USP12 USP13 USP3 UVRAG VAMP1 VAMP4 VAMP8 VBP1 VEGFA VEZF1 VGF VMP1 VOPP1 VPS26C VPS37A VPS37D VPS41 VRK2 WDR41 WEE1 WFDC3 WFS1 WIPI1 WIPI2 WLS WRNIP1 WWP1 WWTR1 XAGE2 XBP1 XPO1 XPO5 XRCC6 YEATS2 YES1 YPEL2 ZBTB4 ZDHHC4 ZFAND6 ZFP36L1 ZNF143 ZNF217 ZNF22 ZNF277 ZNF280D ZNF362 ZNF395 ZNF470 ZNF490 ZNF512 ZNF521 ZNF654 ZNF706 ZNF789 ZNHIT3 ZP1 ZP3 ZWILCH
Column: 41598_2017_11366_MOESM2_ESM.xls-MM455_shMITF_UP_AND_DOWN-ILMN_Gene
Caption: MITF and BRN2 transcriptional control were differentially expressed in individual cell lines (Supplementary Tables **S1**)  Supplementary Table S1

Genes (17): EGFR FGF2 HIF1A IFNG IKBKB IL1B IL6 MITF MYC NFKBIA RAF1 SMARCA4 SMARCB1 STAT3 TGFB1 TNF TP53
Column: 41598_2017_11366_MOESM8_ESM.xls-Selection-Unnamed_0
Caption: Supplementary Table S7

Genes (1199): A2M AATF ABCA1 ABCA12 ABCA7 ABCC8 ABCC9 ABLIM1 ABLIM2 ABLIM3 ACE2 ACKR3 ACO1 ACOX1 ACSL4 ACSL5 ACTL6A ACVR1 ACVR2B ACVRL1 ADAM15 ADAM9 ADAMTS12 ADCYAP1 ADCYAP1R1 ADIPOR1 ADORA2A ADRA1A ADRA1B ADRA1D ADRB1 ADRB2 ADRB3 ADTRP AFAP1 AFAP1L2 AFF4 AGER AGO2 AGT AGTR1 AHR AHSG AIFM1 AKT1 ALB ALDH1A2 ALOX12 ALOX15 ALOX5 ALYREF AMER1 AMOT ANG ANGPT2 ANXA1 ANXA2 APBA2 APBB1 APC APH1A APOA1 APOA2 APOC1 APOE APP AQP1 AQP4 AR AREG ARF3 ARG1 ARHGAP21 ARHGDIG ARNT ARNT2 ARRB1 ARRB2 ARRDC3 ASB9 ASCL1 ATF1 ATF2 ATF3 ATF4 ATF5 ATF6 ATG7 ATM ATN1 ATP6V1B1 ATP8A2 AVP AZGP1 B3GNT2 BACE1 BACE2 BAG1 BANP BAX BCAR3 BCAS2 BCL2 BCL2L1 BCL6 BDNF BHLHE40 BHLHE41 BID BIRC2 BIRC3 BLVRA BMI1 BMP15 BMP2 BMP4 BMP6 BMP7 BMPR1B BMPR2 BMX BPI BRAF BRCA1 BRD2 BRD4 BRIP1 BSG BSN BTC BTNL2 BUD23 C3 C5 CACNA1C CADPS CALCA CALHM1 CAMK4 CAMKK2 CAMP CARF CAT CAV1 CAV2 CAV3 CBX2 CBX5 CBX7 CCL11 CCL15 CCL5 CCN1 CCN2 CCN5 CCND1 CCNI CCNT1 CD14 CD160 CD163 CD180 CD24 CD28 CD38 CD40 CD40LG CD44 CD74 CD9 CDC42 CDH5 CDK5 CDK7 CDK9 CDKN1A CDKN2A CDT1 CEBPA CEBPB CEBPD CEBPE CEBPG CELF1 CERS3 CERS4 CERS5 CGA CHEK1 CHI3L1 CHRM3 CHRNA7 CHUK CIP2A CKAP4 CLDN7 CLEC11A CLOCK CLTC CLU CNMD CNR1 CNTNAP1 COL17A1 COL18A1 COL4A3 COMMD1 COP1 COPS8 CPEB1 CPEB2 CR1L CREB1 CREB3L4 CREBBP CREM CRHR2 CRIP2 CRTC1 CRYAB CSF1 CSF2 CSF3 CSHL1 CSNK2A1 CSRP3 CST4 CTBP1 CTNNB1 CTSK CUX1 CXCL12 CXCR1 CXCR4 CXXC1 CYBA CYLD CYP19A1 CYP1A1 CYP1B1 CYP27A1 CYP2E1 CYP4F2 CYP51A1 DACH1 DAG1 DAZL DCAF1 DCLK1 DCN DDT DESI2 DHX8 DHX9 DIABLO DICER1 DISC1 DLC1 DLL4 DMD DMTN DNAJA3 DNAJA4 DNASE1L3 DNMT3B DOCK8 DPAGT1 DPP3 DPY30 DRD2 DRD5 DSG2 DUSP1 DVL1 DYSF E2F1 EBF1 EBF4 ECE1 ECE2 ECSIT EDN1 EDN2 EDNRB EEF2 EGF EGFR EGLN1 EGR1 EGR2 EHD1 EIF2AK2 EIF2AK3 EIF2AK4 EIF4E EIF4G2 ELAC2 ELANE ELAVL1 ELF3 ELF4 ELK1 EMP2 ENG ENPP2 ENTPD7 EP300 EP400 EPAS1 EPB41 EPHB4 EPO ERBB2 ERBB3 ERBB4 ERC1 EREG ERG ERN1 ERP29 ERVW-1 ESR1 ESR2 ESRRA ESRRG ETHE1 ETS1 ETV1 ETV4 ETV5 EXOC3L1 EZH2 F10 F2 F2R F2RL1 F3 F7 FADD FAM3B FANCC FANCD2 FANK1 FAS FASLG FASN FAT1 FBN1 FBXL17 FBXL2 FBXL20 FBXO32 FBXW7 FCER1A FCER1G FCGR2A FCN1 FDPS FFAR2 FFAR4 FGF1 FGF10 FGF13 FGF2 FGF7 FGF8 FGFR1 FGFR2 FGR FH FHL2 FKBPL FLI1 FLT1 FN1 FOLR1 FOS FOSL1 FOXA1 FOXC2 FOXD3 FOXL2 FOXM1 FOXO1 FOXO3 FOXO4 FOXP3 FPR1 FPR2 FSHB FSTL1 FXYD1 FYN FZD5 GABPA GABPB1 GADD45A GAL3ST1 GAS6 GAST GATA1 GATA3 GBA1 GDF15 GDF2 GDF9 GFI1 GGN GGT7 GH1 GJA1 GLB1 GLI1 GMNN GNA12 GNA13 GNA14 GNA15 GNAQ GNB1 GNB2 GNE GNL3L GNRH1 GPC1 GPD1 GPER1 GPR32 GPX1 GRAMD4 GRHL2 GRIN2A GRP GRPR GSAP GSK3B GSTM1 GUCA2B GUSB HBEGF HBP1 HCAR1 HCN1 HDAC1 HDAC2 HDAC3 HDAC4 HDAC5 HDAC6 HDAC7 HEY1 HEY2 HGF HIF1A HIF1AN HLX HM13 HMGA1 HMGA2 HMGB1 HMOX1 HNF1B HNF4A HNRNPA2B1 HNRNPK HOXA10 HOXA4 HOXA5 HOXA9 HOXB7 HOXB8 HOXC6 HOXC8 HOXD10 HPSE HRAS HS6ST1 HS6ST2 HSP90AA1 HSPB8 HTR2A HTR7 HTT ID3 IFNA2 IFNAR1 IFNAR2 IFNB1 IFNE IFNG IFNL1 IGF1 IGF1R IGF2 IGFBP2 IGFBP7 IKBKB IKBKG IKZF1 IL10 IL10RA IL13 IL15 IL17A IL17B IL17F IL17RA IL18BP IL18RAP IL1A IL1B IL1R1 IL1R2 IL1RN IL2 IL22 IL26 IL27 IL2RG IL33R IL36B IL36G IL36R IL36RN IL4 IL5 IL6 IL6R IL7 IMMT ING3 ING4 ING5 INHA INHBA INHBB INS INSIG1 INSR IPMK IRAK4 IREB2 IRF1 IRF2 IRF3 IRF4 IRF6 IRS1 IRS2 ITGA2 ITGA5 ITGA7 ITGAM ITGB1 ITGB1BP1 ITGB2 ITGB3 ITGB4 ITM2C JADE1 JAG1 JAK3 JUN KAT2B KAT5 KCNE3 KCNJ11 KCNK9 KDM3A KDM6A KDR KEAP1 KIF26B KITLG KL KLC1 KLF2 KLF4 KLF6 KLF9 KMT2D KMT5A KNG1 KRAS KSR2 LAMC1 LAMP2 LAT2 LBP LCAT LCN2 LEP LEPR LETM1 LGALS1 LGALS3 LGALS4 LILRA2 LIN28A LPAR1 LPAR2 LPAR3 LPIN1 LPIN2 LPL LRP1 LRP5 LRP6 LRRC26 LRRC4C LUM LY6E MACROH2A1 MAD2L2 MADD MAGED1 MAML1 MAP2K1 MAP2K2 MAP2K3 MAP2K4 MAP2K6 MAP3K1 MAP3K10 MAP3K11 MAP3K12 MAP3K14 MAP3K3 MAP3K4 MAP3K5 MAP3K7 MAP3K8 MAPK1 MAPK10 MAPK11 MAPK12 MAPK13 MAPK14 MAPK3 MAPK7 MAPK8 MAPK8IP1 MAPK9 MAPT MAT2A MAX MC1R MCAM MECP2 MED1 MED28 MEF2D MELK MEMO1 MEN1 MEOX2 MEP1A MET MGAT5 MGLL MIA MIB1 MIF MITF MKNK1 MLX MLXIP MMP14 MMP8 MMP9 MNT MPZ MRTFA MRTFB MSTN MTA1 MTM1 MTOR MTPN MUC1 MUC2 MUC4 MUSK MVP MYC MYCN MYD88 MYH10 MYOC MYOCD MYOD1 MYOG MYRF MZF1 NAMPT NCF1 NCOA1 NCOA3 NCOR1 NCOR2 NCR2 NDRG1 NECAB3 NEDD9 NEK6 NELFA NELFB NET1 NEUROG1 NEUROG3 NF2 NFAT5 NFATC2 NFE2L2 NFE2L3 NFIB NFKB1 NFKBIA NFKBIB NFKBID NFYA NFYB NGB NGF NGFR NHERF1 NKX2-1 NKX2-3 NLRP12 NMNAT1 NOC2L NOG NOS1 NOS2 NOTCH1 NOTCH3 NOX4 NPC1 NPFF NPPB NR1H3 NR1I2 NR1I3 NR3C1 NR3C2 NREP NRF1 NRG1 NRG2 NRIP1 NSD2 NTSR1 NUAK2 NUCB2 NUMB NUPR1 OGA OLFM2 OMA1 ONECUT1 OPN4 OPRM1 OSM OTX2 PADI2 PAF1 PAK1 PAK3 PAPPA PARP1 PAX3 PAX6 PAX7 PAXIP1 PCBP4 PCLAF PCOLCE2 PDCD4 PDE4D PDGFB PDGFD PDLIM2 PDPK1 PDX1 PDZK1 PDZK1IP1 PELI1 PELI2 PEX2 PEX5L PGF PGR PHLPP2 PICALM PIK3CA PIK3R1 PIM1 PINK1 PITX2 PKM PLA2G2A PLA2G4A PLA2G5 PLA2G6 PLAA PLAG1 PLAGL1 PLAU PLAUR PLB1 PLCB4 PLCD1 PLG PLIN5 PLK2 PLK4 PLN PLXND1 PML PNN PNPLA8 PNPT1 POLR2A POMC PON1 POR POU5F1 PPARA PPARD PPARG PPARGC1A PPARGC1B PPID PPIG PPM1A PPM1D PPP1CA PPP1R15A PPP1R3A PPP3CA PPP5C PPRC1 PRAG1 PRC1 PRDM1 PRDM16 PRG3 PRKAA1 PRKAA2 PRKAG3 PRKCA PRKCB PRKCD PRKCE PRKCI PRKDC PRKG1 PRKN PRKRA PRL PRLH PRNP PROC PROK1 PROK2 PROS1 PRR13 PRRX1 PRTN3 PSAP PSEN1 PSEN2 PSENEN PSMD10 PTAFR PTEN PTGER1 PTGES PTGS2 PTH PTHLH PTK2 PTN PTPN11 PTPRJ PTX3 PYCARD QPCT RAB1A RAB7B RABL6 RAC1 RAC2 RAD9A RAF1 RALA RAPGEF1 RARA RARB RASSF1 RB1 RBL1 RBM5 RBM8A RBPJ RCAN1 RDX REL RELA RELB RER1 RET RETN RETNLB RGCC RHEB RHOA RHOB RHOJ RIGI RIPK1 RLIM RNASE2 RND3 RNF126 RNF20 RNF7 RNGTT RORA RORC RPS6KA5 RSPO3 RSU1 RTN1 RTN2 RTN4 RTN4R RUNX2 S100A10 S100A12 S100A6 S100A7 S100A8 S100B S1PR1 SART1 SAT1 SATB1 SBDS SCAP SCARB1 SCD SCX SDC2 SDHA SELP SELPLG SENP5 SENP6 SENP7 SERPINA3 SERPINB5 SERPINE1 SERPINF1 SFTPA1 SGK1 SGMS1 SGPL1 SGPP1 SH3GLB2 SHANK3 SHC3 SIAH2 SIGLEC7 SIGLEC9 SIM2 SIN3A SIN3B SIRT1 SIRT6 SKI SKIL SKP2 SLC11A2 SLC25A13 SLC30A3 SMAD1 SMAD2 SMAD3 SMAD4 SMAD5 SMAD7 SMARCA2 SMARCA4 SMARCB1 SMARCD3 SMO SMPD2 SNAI1 SND1 SNED1 SNRNP70 SOCS3 SOD1 SORCS1 SOX1 SOX2 SOX3 SOX4 SOX9 SP1 SP100 SP2 SP3 SPARC SPDEF SPHK1 SPHK2 SPI1 SPON1 SPP1 SPTAN1 SPTLC2 SQSTM1 SRC SREBF1 SREBF2 SRF SSPN ST8SIA1 STAT1 STAT3 STAT4 STAT5A STAT5B STAT6 STIM1 STK11 STK16 STK40 STUB1 SULT1E1 SUMO2 SUMO3 SUPT5H SYK SYNJ1 SYP SYVN1 TAB1 TAB2 TAC1 TADA3 TAF4 TAF4B TANK TARBP2 TBC1D23 TBK1 TBX18 TBXT TCF4 TCF7L2 TCHP TCOF1 TDO2 TEAD4 TEK TERT TET2 TFAP2A TFAP2C TFAP4 TFE3 TFEB TFEC TFF1 TGFA TGFB1 TGFB2 TGFB3 TGFBR1 TGFBR2 TGIF1 TGM2 THBS1 THBS4 THEM4 THRA THRAP3 TIA1 TIMP1 TLR10 TLR3 TLR4 TLR7 TMEM9B TMSB4X TNC TNF TNFAIP2 TNFRSF10A TNFRSF10B TNFRSF11B TNFRSF12A TNFRSF18 TNFRSF1A TNFSF10 TNFSF11 TNFSF12 TNFSF9 TNIP3 TNR TOP1 TP53 TP63 TP73 TPPP2 TPSD1 TPST1 TRAF2 TRAF6 TREM1 TRG TRIB3 TRIM24 TRIM28 TRIM29 TRIM38 TRIM41 TRPA1 TRPC1 TRPC4AP TRPM2 TRPS1 TRPV1 TSC1 TSC2 TSC22D1 TSC22D3 TTL TTN TUT4 TWIST1 TWIST2 TXN TXNDC2 TXNIP TYMP UBE2E1 UBR5 UHRF2 UPF2 USF1 USP22 UXT VAMP3 VAV1 VAV3 VCAN VCL VEGFA VGLL3 VHL VPS18 VTN WASF1 WDR13 WNT1 WNT16 WNT3 WNT3A WNT5A WRN WT1 WWOX XBP1 XDH XIAP YAP1 YBX1 YBX3 YES1 YY1 ZBTB16 ZBTB20 ZBTB33 ZBTB49 ZBTB5 ZBTB7A ZBTB7C ZBTB8A ZC3H14 ZDHHC21 ZMPSTE24 ZNF148 ZNF217 ZNF300 ZNF580
Column: 41598_2017_11366_MOESM4_ESM.xls-A02_shMITF_Upstream_Regs-Upstream_Regulator
Caption: or functional pathway annotation that would elicit the observed gene expression changes (Supplementary Tables **S3**)  Supplementary Table S3

Paper: PMC5589904 (part 2 of 4)
